Paper: PMC12888338
Gene lists read by software from the paper's tables and supplementary files (Rummagene). Names were converted to human gene symbols, whatever the organism studied; row order is not kept.

Column: 40360_2025_Article_1059.nxml-Table_2-Target
Genes (22): AKT1, CASP1, CXCL8, CYP1A1, EGFR, GSK3B, HDAC1, HDAC2, HMOX1, HNF4A, IDO1, IL1B, IL2, IL6, JUN, NFE2L2, NFKB1, NOS3, PPARG, PTGS2, RELA, TLR4

Column: 40360_2025_Article_1059.nxml-Table_2-Target_1
Genes (21): ADRB2, AHR, CDK6, CTSD, CXCR3, CYP1A2, CYP2D6, CYP3A4, G6PD, GCLC, HDAC3, HDAC4, HDAC9, IGFBP6, LDHA, RAC1, SSTR1, SSTR3, TLR9, VDR, VEGFA
